Source: Rummagene, which extracts columns of genes from supplementary tables. Genes are given as human symbols even where the study used another organism, and not in the table's order.

Genes (69): ANKLE2, SCARF2, MFSD12, TULP3, FICD, NIBAN1, POM121C, RER1, PPIL2, SNAP47, POLR2A, MAD1L1, PANX2, UBE4B, TWF1, NOL9, HSPG2, TRRAP, GAS6, CPSF1, DDIT3, COL4A2, YDJC, STK24, CRLF1, GCN1, CDC16, SAFB2, UCK2, PLOD1, ACO2, PLEC, PPP6R2, INTS1, PARP1, COL7A1, RNF220, WDR4, PLAU, EVA1B, TSPAN9, RTEL1, ZBTB7B, GMEB2, URB1, AMIGO2, GSTM5, CBX6, ATF4, PXN, PTTG1IP, TNS1, DNAJC11, THRAP3, REPIN1, PPOX, B4GALNT1, STK35, GLTP, RPS5, PPM1F, SBF1, LAMB3, AGPAT3, MOV10, B4GALT3, CD99, RHOF, TAF13
Column: MOL2-19-114-s002.xlsx-putative_editing_targets_of_A3C-gene; MOL2-19-114-s002.xlsx-putative_editing_targets_of_A3C-gene_id

Genes (7): PANX2, SBF1, GLTP, TWF1, UBE4B, PXN, WDR4
Column: MOL2-19-114-s002.xlsx-put_editing_and_binding_by_A3C-gene

Genes (37): BCL2, GNG5, IKBKE, TRAF6, XIAP, TRAF3, CSF2, ZFP36, ACTB, EDA2R, CHUK, IRF1, BIRC3, CSF1, EEF2, TRAM2, TRIM62, TAB2, APOBEC3C, ICAM1, VIM, CDK6, VEGFA, BCL3, RIPK2, PDGFB, TAB3, IDS, C3, BIRC5, TNFAIP3, MTPN, MAP3K7, BIRC2, MAP3K8, TNFRSF9, TRAM1
Column: MOL2-19-114-s001.xlsx-qRT-PCR_primers-Target_gene

Genes (1610): MCRIP1, ARHGAP40, SEC14L6, KIR3DL3, PWWP3A, AOC1, BCAS3, NDUFS7, TMEM179, CEBPB, WDR90, SPHK2, CCL5, MTDH, TSPOAP1, AUP1, JDP2, TNC, TIAM1, EMC10, KLHDC4, ZMYND11, RTF2, UBE2I, KLF9, KRT4, ADGRG3, RAB11FIP5, BRF1, PPFIA4, ATOSB, FER, TLR3, RPLP2, INHBA, COPG1, TRIM5, HPS1, FFAR4, G3BP2, UCK1, SMAD3, HYAL2, PPP1R3B, CXXC5, TNFSF9, CHD3, TLR6, PRMT3, KRT18, PSMF1, KCNQ3, AGPAT3, FRS2, PC, GADD45A, PTPN22, SLC26A9, IL18, ARHGAP42, RNF220, SH3PXD2B, FOSB, RTEL1, SNIP1, USP20, CCR7, BCL3, MYL5, F3, BORCS8, NLRP2B, DYNC1H1, KLF2, ROCK1, TLCD3A, PYDC2, IGSF22, SERPINH1, SH3GLB2, NRXN3, SLCO3A1, ECH1, RANBP3, CLEC7A, IQCE, BCL7B, SLC9D1, P4HA1, PBK, DRAM1, NFKB1, SECTM1, ST6GALNAC1, TSPAN6, DUSP4, CPNE2, CAMK2G, PTGER4, LURAP1L, NRXN1, NOD2, CHL1, HSPG2, MAP3K3, BRPF3, PHLDB1, PCNX1, CASP8, ERICH1, CORO1B, UBE2J2, ZNF276, TOP1MT, PELI1, KLF6, DHRS11, SLC15A1, NTSR1, RAD50, IRF1, SMIM47, NEB, NXN, TMEM26, NEK2, MAPK8, FKBP1A, TRIM44, CTU2, TNFAIP8, SIRPA, CDKN2A, B4GALNT4, PIK3R2, AMPD3, SLC6A16, EIF4G2, SLC44A2, CLEC6A, IKBKE, CLTA, LRG1, BTG2, SHARPIN, CD44, PTPRE, SF3A1, PGK1, TNFRSF19, SLC22A2, TEAD2, ADA2, SUSD4, NR4A2, CPSF4L, FOSL2, ITM2C, TM4SF19, LCE1D, MBD1, GREP1, POLK, MAP3K7, FLNB, ARHGAP23, MARCKS, DRC8, PPP1R27, NFIL3, SLC9A2, ADAD1, CHRNA2, UNC13A, CAPN14, OFD1, NR3C2, SFT2D1, CHKA, MAPK12, D2HGDH, RGS12, RELA, NRAS, IER3, TMED4, PIP5KL1, NPM2, TNIP3, LHFPL2, GALNT10, OLFM2, PRTN3, ZNF331, ARPIN-AP3S2, CLPSL1, ANTKMT, ARL2, PLXND1, TKT, NCOR2, LRP1, SUMO4, CLSTN3, CD86, HSPB1, RIPK1, PPP2R3B, EPB42, DNAAF5, MAS1, CNDP2, NOD1, P3H4, RMI2, UVSSA, SMAD9, ST7, NPEPL1, KIF1A, NSD1, TRIM40, PARP10, CCN3, MAP3K14, NFKBIL1, RHBDD2, ATP2C1, PTX3, MLYCD, MAGEL2, ELAVL3, SRRM3, SDC3, FOSL1, TCF4, BST2, TEP1, COL19A1, NME9, SPTBN5, COL20A1, PTGS2, MRO, TPPP3, CES3, PRKCI, EGR2, NEURL4, PIAS4, SPAG5, MKRN3, YIF1B, MROH1, MAP3K8, ENTPD2, TBCD, ZBTB10, DUSP2, TGIF1, PLAU, EBF2, IFIT5, MPPE1, PINK1, DPEP1, TTC34, S100A9, AZI2, CAPN1, PFKFB2, PRDX1, SIDT2, BMP2, ACKR3, KALRN, CCDC22, GLIS3, FAIM, DDX27, CPA1, EPHB3, CTC1, PIDD1, TIRAP, SARS1, JAG1, AGT, GPR78, CCND1, TCF25, SLC20A1, CD247, MSN, ZDHHC13, UBE2N, IL6ST, MYO15A, TMEM94, PLD3, ZNF827, TBKBP1, NKIRAS2, POLR3E, FBLIM1, NFKBIB, SSUH2, POLG, CD27, VAT1, MYO1H, PSMA6, NEU4, CIRBP, PDK4, UGT3A2, GJA1, PLEC, MAN2C1, HPCAL1, AGO3, RNF6, USP10, EDNRA, KIF19, NLRP6, CLOCK, GPR132, TBC1D8, GPRC5A, CARD19, TRIM37, STK11IP, MLC1, PPP1R15A, CSMD1, NOVA2, RTKN2, ADORA3, TAB3, RHOH, MTA1, MICU2, RAB26, DPP9, PLAAT5, CYLD, EGR1, SLC35B2, MCAM, RNF31, PHB2, EXTL2, KIF18B, GAPDH, PPP1R13B, XRCC3, JPH3, TMSB4X, TICAM2, NUP62, SRPRB, ANXA4, BTBD2, NYAP1, SPEG, RELB, SLC30A7, USP38, CD4, AGAP1, TMEM109, PRDX2, FBXO15, MBD3L1, ATG9B, KCTD10, PTGIS, F2R, NDFIP2, DDX21, CARD11, PYY, G0S2, RGL2, CHRNG, ADIPOQ, ANKS1A, IRAK2, NKAIN4, FAIM2, PHLDB3, MFHAS1, TNFSF14, TNS1, CCL26, UNC5CL, GID4, SPI1, IGSF9B, ADAMTS18, KCNIP3, TRAF3, FTMT, ALDH1L1, ARHGEF1, RWDD2A, LIPT2, TNK1, NEK8, SPTBN2, PPIA, FOXP2, RC3H2, ZNRF1, HES1, GAK, LETM1, VGLL3, IL15RA, B4GALNT1, ARMC5, TSPAN32, GCNT2, NDFIP1, TRAIP, TNIP1, SIRT1, NPRL3, TNFRSF1A, LRRC1, STMN3, RPS3, SART1, MUC17, NFKBIA, CLN8, GLI2, MN1, JUN, NLRP12, DEPDC5, EPHA10, ABHD17A, RIPOR1, IL5, FAM217B, POLR3A, PYDC1, KISS1, UPB1, ZDHHC3, SOX10, ERBIN, AIM2, LGALS1, CYP4F22, NR4A3, LDLRAD4, POLE, CAMSAP1, PLA2G4B, P4HTM, NAMPT, KCNAB2, ADCY7, LDLR, NKAIN1, PDGFRB, PCIF1, NFATC1, ATP1A2, EPS8L3, LIMD1, SOD2, ALPL, HOXB3, SCRIB, NWD1, CD74, OSBPL5, TNK2, FAT3, FAM53B, MFSD12, WBP2NL, SAT1, INS, B4GALT5, DNAJB4, CLCN7, EDA2R, GPR139, TLR2, TRIP10, ZFAND6, SBSPON, AKT1S1, UACA, ADAM12, C1QTNF3, OLR1, CTH, SSTR5, RAB7B, HLA-DRB1, MAPK4, MPP3, WSCD1, HSPB8, NAGS, MAN2A2, CALR, EXTL1, PDE4B, SIRAL2, MT1G, MED15, PLPPR3, GPR108, CSNK1G2, FAM107B, PRKCD, HIP1R, PNPLA7, NXPH3, DENND1C, EIF3B, TAP1, MTURN, ACY3, FAM3B, TNFSF18, RIPK4, RIGI, RPH3AL, DLG5, DLD, SLC12A7, SH2D3C, PRKD1, CD164, TLR8, SFXN5, TRPV4, IER5, BTK, HERC2, ILK, DBNDD1, MROH7, SIPA1, PRLHR, CD36, IRAK1, TGS1, USP7, PHF8, NR1D1, TMEM178B, ACP7, CUL9, RHEBL1, CNDP1, GALNS, PHLDA1, ATP4A, PDPK1, CABIN1, CAPN3, ZNF320, KCP, GCK, SAXO4, PPP1R14D, ZNF598, CD69, DAP, RAPH1, FGFR1, GTF3C2, POLD3, MYO7B, CAPN9, CCL21, RNF40, THOP1, PDLIM5, RIPK3, DNAJC4, SNRK, PSTPIP1, MEGF11, ALMS1, LCN9, OSBP2, TGFB1, ABTB3, COPS8, IRAK3, AGER, CYP2F1, PTPRF, JUP, PI16, ATXN2L, VSIG10, CSAD, PFN1, GALNT9, PAQR6, KLK2, PLA2G1B, HECTD3, CRMP1, CCL2, LMTK1, HBEGF, ESRRB, VPS51, JMJD8, TNFAIP3, ELF3, TRIML1, CCL4, HNRNPM, EIF1, MID2, TFDP2, DUSP1, EFR3A, TC2N, ABLIM2, ASTN2, ABCC5, TRIM62, VPS4A, STRA6, DDX3X, ANKRD30BL, ZNF675, BCL6, RPF2, GPRC5B, KIRREL3, SERPINB8, ACSL6, DLEU7, TRIM21, CXXC1, EPPK1, PRDX4, TRIM6, KCTD6, PPM1B, HIKESHI, PRDX3, TNF, RIC8A, MYC, DLEC1, NLRC5, ZNF469, CAMK2A, CXCL1, FLOT1, EIF2AK2, GTPBP1, IL1A, LEKR1, SSNA1, PIK3R6, NAPRT, TYK2, ANGPT1, LCE3A, STPG1, MAP3K13, FBXL18, FUT4, PPP4C, FBXW4, RPAP2, NLRC4, MYO1F, KCNIP4, DNAH9, SUMF2, RNF19B, TCIM, BSN, SPSB1, ADCY5, CTSB, ZNF574, DAO, WDR25, HMOX1, TRIM32, GALNT6, LHX3, FLOT2, RPS6KA5, ADCY8, SLC19A1, COMMD7, NPC1L1, FYN, ASH1L, TLR7, TIPARP, PRCD, MICALL1, TRIM38, UPK1A, SPECC1, ZSCAN29, NOTCH1, CDK5RAP3, TNFSF10, HDGFL1, ARHGEF2, LMF1, PRMT2, CYP4F11, DDX51, NKIRAS1, LRCH3, TMIGD3, RHOA, PGD, NPL, PRKCH, AKIRIN2, ZNF556, DIRAS1, CDC20, ITGB4, ACOD1, TP53AIP1, BIVM, ZSWIM8, GNMT, PIK3R1, TMEM175, HSF4, SLC41A3, CRACD, GADD45B, ATAD3C, ACYP2, GPSM1, SIGLEC9, CCAR2, RASSF2, TLE1, BTRC, AMPH, ERGIC3, KMT2E, IL18R1, CXCL10, DHRS1, TRIML2, ETS2, CCL20, RASGRP2, EML6, PGLYRP2, LIN37, NBPF1, BPI, PPIL6, TRADD, RC3H1, GSG1L2, MMP2, CARTPT, GEM, ANKH, CSK, DUSP5, TRPV1, FBXO17, PER1, PHLDA2, EGR3, PIEZO1, TRIM52, TIMM21, GPHRA, ZFP91, KCNC1, TRIM25, TAOK2, PPM1L, RRP1, MOB2, SOCS3, TGFA, GPER1, CIB1, GCN1, DEGS2, PRRT1, CCDC81, TRAF4, OTUD7B, ENAH, TFG, RIOK3, PIK3R5, SSU72, CEP250, AP5S1, DDR1, MGAT4C, DHX36, PCDHGA8, LIPE, TAF4, ARHGAP44, EZR, PCNT, CMKLR1, ADIPOR1, CNNM3, ADAM8, CX3CL1, PRSS48, CSGALNACT1, PGAP6, MATR3, RYR3, STAT6, CARD10, GREM1, DAZAP1, LIME1, LRRK1, RHOB, TRAF1, LILRB4, TIFAB, LRRC14, GNAS, PDE1B, CALCOCO2, CASP1, SMIM45, FARP1, LPAR1, ATF3, CARD14, PPP1R37, DDRGK1, U2AF2, MYOM2, SIGLEC6, PNRC1, RPL37A, ZBTB7A, DAP3, RECQL4, IFNGR2, HRAS, CCRL2, AREG, ABCC8, MCL1, FLVCR2, CEP170B, CYP24A1, MAP2K3, CALN1, MISP, CPNE1, MAVS, MGRN1, ECT2, BMAL1, ACOX3, CSDC2, OGFOD3, ATP2C2, PRKCQ, DOK3, PPP1R9A, BACE1, TP53I11, GNAL, PODN, CARD16, NUDT22, CAT, NTS, PILRB, SORCS2, PARVG, PAK1, SPATA33, CECR2, CCN1, TBC1D10C, SMOX, PTPRD, DGKG, TERF2IP, USHBP1, JUNB, ZBP1, MAP2K5, PKP4, TRIM39, DLGAP2, GGA3, LURAP1, TNFRSF8, BTG3, LAMC2, KRABD3, GDNF, SARM1, CX3CR1, CSF1, CCDC39, ANK1, FIBCD1, IL12B, SEPTIN9, AEN, ATP6V0A4, TRIM59, MBTPS1, SLC51A, OTUD7A, CROCC, SFRP4, JAKMIP1, AVPR2, CSF2, ADAMTS12, SHKBP1, CCER2, EBF4, LY6G5C, ENO3, SUGP1, IKBKB, STAT1, GRM6, MOG, PIP5K1C, RBCK1, COG3, TEX264, FOS, PRKN, KAT5, DEF8, LENEP, TTC6, GLCCI1, PRDM13, SIGIRR, TRIM8, SLC38A8, NLRP3, UBD, CAMK2B, EEF2KMT, STAT5A, BRD4, ABR, ARHGAP22, VDR, VEPH1, CD80, CAMKK2, CIZ1, NFAT5, MYD88, MAGOH, SCART1, NFKB2, MSC, ATG13, MTPN, PFKFB3, SIL1, ICAM1, SCUBE2, TRIM13, TOPAZ1, HS3ST4, IPO4, RETREG1, CDC42BPG, AR, TBC1D17, IL1RAP, CACNA1A, ARAP1, SPTAN1, ATP2B1, GIT1, PELI2, HPSE2, BEAN1, MCF2L, NAT16, TERF1, FLNA, BLCAP, MVP, SLC9A1, MAN1A2, NISCH, PPP5C, EP300, SNAP47, LAPTM5, S100A12, TASOR, ABCC11, RWDD3, TIFA, IFIH1, RERE, ADSS1, ST13, NT5DC2, RNH1, C1QC, CHFR, TRIM68, CARD8, NLRC3, SYTL1, TRAF6, PRKCE, ATM, FRS3, SELENBP1, MUL1, AOPEP, UBE2V1, MYO15B, HDAC1, TRAPPC9, VCF1, STAT3, AP2A2, DHX9, PIGG, BIRC2, DHX33, MAPK10, BANP, TNFRSF11A, GCDH, AMPD2, DMAP1, PSD, MAP3K11, HACD3, MEIS1, H3-4, PLEKHG3, S100A8, HIRIP3, HLA-B, TNFRSF10A, DSE, PLK5, DRC5, PLEK, IER2, SERPINE1, PNKP, LARP1, SH3PXD2A, RBFOX3, ECM1, CLCNKB, SPATA20, CASP10, FES, CARD9, SH3TC1, PACS2, SLC2A3, PANX1, OPTN, MYMK, AKIP1, CLPTM1, FOXN3, CRNN, ANO10, PLEKHG5, IFT46, PASK, ZEB2, WDFY4, PLK2, BMF, MUS81, GLP2R, TPD52L3, CCNL1, LAMTOR5, APP, TTC13, IL1B, OTULIN, DDIT3, ZDHHC11B, FAF1, SSH3, REL, SLC38A10, KSR1, DBN1, NLRX1, RAB35, SGK1, ANKRD6, PRKD2, NXF1, GLYATL1, TRIM15, SLCO2A1, ELAC2, LRIG1, TMEM106A, IFIT2, DOK7, HDAC7, NMI, LOC400499, AQP5, DLG1, PPP1R16A, PTP4A3, BTG1, HTR2B, SLC16A6, TXNRD2, FBXO24, FLYWCH1, SASH1, RAX, NPM1, MAPKBP1, PIM2, EDA, SNX29, CTBP1, TTC24, IL7R, MFSD11, NOTCH4, GPR162, ERBB2, ST14, ARHGAP27, PTPN23, DICER1, MALT1, AHNAK2, ENOSF1, WDSUB1, CCL15, SRSF2, PPM1N, APOL3, PCBP4, SLC25A10, CEACAM5, PPP1R16B, ABCA7, NLRP2, TSC22D1, PICK1, AJUBA, CD40, NHERF1, TCAIM, MXD1, LILRB2, TBK1, NTRK3, RNASEH2C, PLCG2, H2AC13, CXCL3, ITCH, ACOX2, RORA, PFKP, SEZ6, CDIP1, CHP1, RCAN1, LTF, TRAF2, TLR9, GAD1, NELFCD, DSCC1, ARHGEF39, FADS6, PHB1, LCNL1, KLHDC8B, LIMS1, ALOX5, TNFRSF9, KLHL17, CC2D1A, TFAP2C, WIPF1, SPTSSB, TMEM213, ADCY3, MYO18A, FADD, GAL3ST1, TRIP6, ASPSCR1, ARRB2, DNM1, MIB2, RAPGEF3, ICOSLG, DNALI1, FAM178B, WLS, PYCARD, BMP7, TRIM54, RALBP1, SMIM12, TRAF5, ID2, DCK, LENG8, ENTPD6, CACTIN, TRIM22, TAB2, EDNRB, PTPN13, CINP, YRDC, PDLIM4, HSPA1A, PRKCB, NIPAL3, PEPD, CAV1, CYP1B1, TNFSF11, EFEMP2, BDKRB1, TTYH2, CABP1, SUPT5H, IRAK1BP1, RHOC, ITGA7, MTHFSD, GON4L, RHBDF1, MMP8, ASCC1, RUVBL2, DCAF8, URGCP, CBX7, TRMT2A, LGALS9, MGST3, PLPP4, NINJ1, UNC13D, ADGRG1, DAB2IP, SLC35G1, WT1, CANT1, GFI1, CEBPD, PDYN, PITPNM1, RBFOX1, MYH11, NDRG4, TRAF3IP2, KRT5, BIRC3, CADM2, FBLN2, GSDMB, MDGA1, NPHP4, CD200, SLC2A8, DNAI3, MAFF, GSTP1, GOLT1B, PRKCG, PRR5, NFIB, POR, PPP2CB, DDC, CEACAM21, ZNF558, LTBR, NPAT, BCR, CYP4F12, STARD10, TERB1, TLR4, SLC7A6, CHUK, TBX10, HFM1, RBM44, ROCK2, GCH1, KRT79, SHISA5, PKHD1, PPM1H, ZDHHC17, CHODL, NR1H4, MAP1S, MUC20, GRK1, F2RL1, TNFRSF10B, AKAP13, TREM2, ENGASE, ABL1, DNAH17, PCBP3, COMMD1, KCNH6, LEFTY1, HNRNPH3, ARHGEF11, STARD3, ROR1, PRR5L, LITAF, MAD1L1, TRIB1, SPACA1, TRA2A, PLAAT3, SERPINB2, MMACHC, IRAK4, MGAT4B, ALG9, VAPA, GTF2IRD1, HSPA1B, TRIM27, NR5A1, GHRHR, S100A13, HDAC5, PPP2R5C, PDCD4, NFKBIE, MIER1, OBSCN, SFRP5, ECHDC2, INAVA, S100A4, FBN3, LIG3, DDX1, MBP, IKBKG, ZIC4, KYNU, PMEPA1, CAPN5, CD40LG, GFPT2, PANX3, PKM, UFL1, TNFAIP6, SQSTM1, ACTN4, NFE2L1, HMCN2, CEP72, NFE2L2, IFI35, TEX29, KCNJ9, ALDH1A3, IFRD2, TMEM101, C1QTNF4, TIMM44, IL6, RDH13, TRPC6, RETSAT, KLHL7, LRWD1, WDR83, RIPK2, SH3BP2, FOXP3, GABBR2, RECQL5, TBC1D31, LRRC32, TANK, CFLAR, LIF, CLCF1, SH3BGRL3, DMGDH, EDN1, STAT5B, BCAN, CYP4F2, BEST4, PPM1A, PHF24, CLEC4D, SHISAL2A, KRT8, ADH5, TNIP2, CYP2D6, SYN3, PLAUR, SLC38A1, DEFB124, SPSB4, TPRG1, GPR183, CRHBP, TOLLIP, SLC2A6, ITPA, CD82, GLIPR2, B4GALT7, LAMB3, CXCL6, COMMD6, IL23A, PRKCZ, ACSF3, ENY2, AGPAT4, EDAR, ZNF619, CDH16, LMNB2, IGFL2, RNF25, PPP2R1A, NEK6, TPM1, PYROXD2, AKT1, EXOC7, BRMS1, STH, CTNNB1, EMC1, FASLG, EGFR, VEGFA, DYNC2I1, LOXL2, ALPK1, TICAM1, ANKRD17, NCKAP5, TRIM3, ALK, CEACAM7, KLF4, PSD4, SLCO4A1, B4GALT1, CD33, ZNF740, MYO9B, PTGFR, BHLHE40, WRAP53, ZFP14, CRISPLD2, TNFAIP2, WNT5A, CLU, ABCA2, SCGB2A1, MAB21L4, MKRN2, PLA2G6, BCL2A1, KHNYN, SIK1, NTRK1, PARVA, ARRB1, TTLL10, SYCP2, TMEM9B, SPHK1, DUSP22, SETD6, EVI5L, TUBB2A, RPS6KA4, TRIM14, CCDC57, TMEM255B, ELMOD3, PRR14, GRM1, FANCD2OS, CXCL11, THPO, GBP7, IRS2, BEGAIN, ARHGEF12, CYTL1, TRIM34, ERC1, ESYT1, SDC4, KLF10, TAX1BP1, KDM6B, RGS3, KEAP1, FOXJ1, S100B, ESR1, EFNA1, GALNT7, TFRC, RABEP2, CLPS, CD14, EYA2, CHI3L1, TLE2, RUFY1, LRRC19, ZNF439, IL18RAP, OR4D2, BCL10, SMPD2, CACFD1, CCL19, HAVCR2, ESPL1, EHD1, EPHX1, SMIM24, CATSPER2, IL10, RAB11FIP4, ATP6V1B1, B4GALNT3, RAB43, AMH, SVOP, MSRB3, PSMD10, SMOC1, CIDEC, SNN, SCYL1, EEF1D, PES1, TNFSF15, ZC3H12A, OAS3, CADM4, NOL3, CARM1, IRF3, CD83, TCEAL7
Column: MOL2-19-114-s004.xlsx-NF-κB_regulators_whole_list-ABCA1

Paper: PMC11705732
